Paper: PMC11154836
Source: Rummagene, which extracts columns of genes from supplementary tables. Genes are given as human symbols even where the study used another organism, and not in the table's order.

Column: JCMM-28-e18405-s003.docx-0-Gene
Genes (6): HDAC11 NRP1 NDUFV1 RAD54L EZH2 SYK
